Paper: PMC5376761 (part 3 of 4)
Source: Rummagene, which extracts columns of genes from supplementary tables. Genes are given as human symbols even where the study used another organism, and not in the table's order.

Column: EMMM-9-462-s004.xlsx-Dataset_EV2-Dataset_EV2_Differentially_expressed_genes_in_Human_IMA_RNA-seq
Caption: genes differentially expressed in human IMA (Figs 1A and EV1, and Datasets EV1 and **EV2**)  Dataset EV2  Click here for additional data file
Genes (2157): ICA1, PTGFRN, MICAL1, SMAD6, CDON, C2CD4C, FCN3, SRRM2, AQP4, SLC2A10, ZNF774, DOP1B, CHPF, PEX11B, NFATC1, GBP1, NEDD4L, SGIP1, FREM1, GPD1, FERMT1, GGTA1, MCOLN2, TRPC3, PER1, ATP8B1, PEX13, ADRA1B, MAL, BDH1, RTL5, CCDC102B, NPM3, PTTG1, FLI1, CARD11, EPS8L1, GRHL3, MYH10, GIMAP5, RXFP1, AMY2B, GSTO2, CD40, ARK2C, CACNB4, TMEM182, ACSS3, RRM2, ASPA, ITGA1, PLPP6, CDCA3, SLC7A5, NTRK2, CDH19, MYO1B, ROBO4, MT1M, RASGRP4, GPR39, EFNA3, TLN1, ABHD17C, CENATAC, BLZF1, TMEM54, H1-2, B3GALNT1, PLA2G5, NR4A1, LEPR, C4BPB, GALNT18, TVP23B, GP1BA, ADAMTSL3, CLIC5, GFI1B, ZSCAN2, DAPK2, PMEL, RAPGEF3, OTUD1, LRG1, TDRD5, C11orf24, EFNA4, MSRB3, MELTF, RHNO1, DTX2, TMEM92, PTPRM, MPP3, MAN2C1, CCDC134, ADD1, CBFA2T3, PPIF, SMIM15, VWA3A, TNS3, PTX3, FRMD3, DIAPH2, NDUFS5, MMP7, ANO7, BOLA1, PDLIM2, CAB39L, SPTBN1, HOXA3, PODXL2, GPRC5A, TMSB15A, PNPLA6, LRRC8E, CYP3A7, KIAA1614, AMOTL1, E2F8, HSD11B1, GHR, LRP2BP, SRD5A3, BEX1, RPS2, PLEKHH2, TBX19, CDCA5, HPCA, RAI2, CIITA, ZG16B, CP, AFDN, MASP2, ARHGAP6, GINS4, PILRB, PLA2G4F, CDKN3, PLK1, SLC5A4, PEAR1, ELOC, KIF4A, DCN, GIMAP6, ADPRHL1, APOL3, RILPL1, STOM, PFDN2, NLRC5, BRCC3, TAOK2, NDNF, CASP1, NRBP2, LENG8, ANKRD1, PTGDR, MDK, OCIAD2, ATG16L2, SMTNL2, SLC35A2, SHMT2, RBP2, EMP3, IL4I1, SLC19A1, EIF4E3, STARD8, TGFBR3, PTPRB, SYNE4, SEMA5A, COXFA4L2, ARHGAP9, BCL2L15, SOX4, H2BC5, SGPP2, PDE5A, GPRC5C, KCTD16, SKA1, BARX1, SAMD3, ST14, NAALAD2, DMTF1, AP1M2, HDC, CORO6, PLPP3, GALNT13, CNRIP1, POC1A, MYL9, ZDHHC14, MLXIPL, CBLC, FAT4, STON1, TBXA2R, C1orf50, SLC27A3, TPSB2, SCN4B, MUC3A, FSBP, NME1-NME2, SPRYD4, GALNT7, CFP, GRHL1, SLC34A2, RSPO4, LEMD1, ITGA8, RAB42, ICAM1, RIPOR2, TRIM22, MEFV, PNP, MINDY4, MMP11, B3GALNT2, S100A2, ZEB2, PLEKHN1, PKMYT1, RGS9, RTN1, SNTG2, ACOT11, EDN2, FMO2, MYO9A, CLDN22, TTC28, TUBGCP6, CCDC34, TPSD1, PTPN5, EXOC3L1, HERC1, NEXN, RAD51, CST5, ELMO3, EMILIN3, CDC20, APOBR, REV3L, SLC30A4, PPP1R15A, TGFB1I1, ITM2C, NUDT8, RCSD1, TRIM2, BARX2, LAD1, BIRC5, GSTM5, GSTM2, LTBP4, TPPP, IMPA2, FGL2, ADGRE5, BUB1, KLF8, TOM1L1, HSPD1, LGI4, KIAA0408, AGMAT, GNPNAT1, PRX, PPM1F, A2M, SLC46A2, KPNA2, TICRR, FGFR4, ECM2, OVOL2, HTR3C, SPDYE5, TBX5, RS1, ATP6V1C2, KCNQ4, CCNO, RPL26, ARHGEF16, TPRG1, XAF1, AKT3, BCAS1, CDCA8, P2RY1, IQANK1, RAB11FIP1, CACNA1D, ATP10B, VIP, TUBE1, ASPRV1, TBX4, USHBP1, STX11, IRF6, OTX1, SNRK, KIR3DL1, CIRBP, CYP2U1, ZNF860, SEC31B, GCNA, NRROS, AHCY, CYP4B1, LYL1, CDC6, QRICH2, PPM1K, NFASC, HYOU1, MAD2L1, TNNC1, MASP1, EEF1A1, SNX25, PDIA4, ADAM28, GSTA1, CHEK1, CFL2, TFB2M, DNPH1, SELPLG, SLC35C1, SIRPB1, LETM2, POMK, PCDH17, LMOD3, TENT5B, TRIP13, CLDN7, NET1, SERPING1, TNXB, PCDHGA1, C20orf202, CERS6, TNS1, HBB, SAMD10, FOXO3, ELAPOR2, CENPF, ACTN2, TIPRL, VWA2, FAM229A, SPR, NECTIN1, ZNF862, TMIE, C16orf86, DNAH1, NQO1, ZDHHC11B, MAP3K3, SGO2, SPAAR, TESMIN, ELL3, NHLRC1, AGER, TNS4, LAMB3, HBA1, PDK4, CLEC3B, NDRG4, TCF21, FLAD1, TSPOAP1, POPDC1, PPP1R14B, VIPR1, SLX4IP, FUT8, APLN, TPSAB1, HLA-E, CARD8, ZDHHC9, MED20, CCR8, TMEM255B, SUSD2, GPSM1, MRPS18A, MYOC, FKBP11, NPIPA1, PPP1R12C, CDCA7, SGPL1, CFAP69, TMEM263, INPP5K, SIX4, TM4SF4, FA2H, MIX23, CENPE, E2F2, LAMP5, JPT1, RAMP3, GYG2, IDS, TUBG2, PCDHB15, ARHGAP31, SPAG5, EHD1, MMP9, SORBS3, NAALADL1, VSIR, LAMA5, TSC22D3, MMP1, PDZD2, HDHD3, H2BC18, INKA1, ACOXL, ENC1, PRC1, PGAM5, SSR2, NANS, BATF, RASL10A, FLT4, C1QTNF2, KLF13, FAT3, HSPB6, GRAMD2A, PKIA, UBA7, FCRL6, GLMP, NRGN, SEPTIN4, ZNF589, ECSCR, HACD4, GMFG, ARAP2, CXCL12, GALNT2, GALE, RRAS, NKD1, HERC5, INMT, NACAD, ADAM8, GPX2, PRPS2, VIM, CCNB2, NIPAL1, FAM151A, CLDN12, ZFP36, ALDH1A2, CASKIN2, AJAP1, NTNG1, CD101, ARVCF, CLCN2, NECAB1, P2RX6, HSPB8, ACTRT3, KIF18B, ZDHHC11, MCEMP1, EDNRA, DAP3, P2RY14, MTHFD2, CD33, DBNDD1, ARHGEF6, FAM110D, FBLN5, ADM5, CLTCL1, GSAP, SEC14L1, SOWAHB, HEY1, VWF, SLC38A5, DOCK4, CD247, MFAP4, ITGA2B, ABCA9, HM13, SNRNP70, NISCH, SPAG4, BUB1B, H2AC6, ITPKA, ALG1, TACC1, SGCA, DEPDC1, PRXL2A, SLIT2, PCDHGA12, HDAC7, RORC, TMT1B, GREM1, PLA2G6, CKS1B, KIF26B, ANGPT4, ALDH3B2, MCM10, YDJC, YPEL4, PCLAF, CAVIN1, GRAMD2B, DMRT2, RNF144B, ESAM, IL18R1, MYL3, COL4A6, PYCR1, UCP3, SH3BP5, SNX30, COL4A3, RAMP2, NFAT5, STARD9, PRKG2, KRT80, ENTPD3, NCKAP5, WASF3, CA3, EPB41L5, MYO1G, GPBAR1, C1orf210, FAM167B, SLC39A4, ASPHD1, SLC25A10, MAB21L4, PCYOX1, TK1, ELF3, KRT19, SLC16A5, ETS1, WNK2, FAM124A, MAP3K6, KLF9, C1orf74, DBF4, MTARC2, LBX2, GBP4, AMOTL2, RASIP1, EML1, MYZAP, NEDD9, IDH1, DNAAF2, ALKAL2, EXOSC4, F2RL1, MAP7D3, SH2D3C, SELENOP, CTNNAL1, IL22RA2, HGD, SUCO, DNASE1L3, PRTG, GRHL2, LIMCH1, ANKRD33B, TNNI1, MVB12B, NDST1, CDC50B, SH3GL3, CHAC2, MME, SLC2A1, SUN2, SCN1A, KDELR2, LRRTM4, AGAP6, C2CD4D, CCT3, ERAP2, ARHGAP28, HSPA12B, TCAP, DISP1, ERBB3, CDH5, FGD5, KANK3, MARVELD3, SMIM31, JMJD7-PLA2G4B, RASSF8, STK39, RAB40A, SULT1A1, ESRP1, RPGR, ZNF703, EPHB3, SFN, SH2D4B, CPED1, OLA1, NUSAP1, TNFSF10, MIA2, SLC35B3, CENPU, FUT2, PCDH15, DEPTOR, SLCO2A1, ANO2, STIMATE-MUSTN1, CYYR1, DUOX1, CMKLR1, FADS3, NOTCH4, FGD3, DHX32, SLC67A1, KIF11, CDH3, LCNL1, ANXA6, SH3D19, PRUNE1, FRMPD1, LIN7A, BLTP1, ZMAT1, HBA2, BCL6B, RTKN2, DPEP2, FAM162B, CD244, TMEM184A, L2HGDH, COL17A1, C14orf132, PRKN, C1QTNF7, MTCL3, UNC13D, CDC45, ASS1, GAB1, WARS1, SFXN1, IL18RAP, APBB2, HIGD1B, GSTA4, FXYD6, SCN2B, FCN1, SERINC2, N4BP1, BRI3BP, KLHL25, RBM44, SYNDIG1L, WWTR1, GOLPH3L, BCL2L2, SH2B1, GIMAP7, FRMD4A, ARAP3, PRDM6, PREX2, ACY3, ATP1B1, MTFR1, LRRK2, THNSL1, ANGPTL5, ERCC6L, TIMM17A, ZNF337, TBC1D10C, SPOCK2, FAM111A, NCALD, HPRT1, VEGFD, MISP, SCUBE1, DDR1, COA7, STAU2, CXCR2, CCDC152, PCDH12, MND1, TTYH3, CFAP44, ITPR1, PRKCZ, CIP2A, ORC1, ACVRL1, ITGAL, CYP27B1, C9orf152, DOLPP1, MYOZ3, GJB2, KIF26A, KNL1, HSPE1, GPT2, KIAA1328, WDR4, MEF2A, LRRN4, GADD45B, PBK, ESPL1, ANOS1, SOSTDC1, CACNA2D2, EGLN3, ECHDC2, FSAF1, ACADL, RASL11B, LIMS2, CDK1, XDH, SIGLEC11, MAGED1, HHAT, HSD17B7, SLFN11, PSIP1, NPIPB9, TROAP, SMIM10L2B, CASS4, NIP7, ANKEF1, ASAH2B, GOLGA8Q, HES1, BCHE, TMCO1, KCNA4, SLC9A5, SEC24D, IFIT2, CLIC2, IL33, B4GALT2, HOGA1, ULK2, PRDM5, MYCT1, KIF2C, HOXA4, METTL18, CITED2, TUBB6, CTIF, OVOL1, IQGAP3, MELK, RTN4R, JPT2, RBM6, INKA2, COP1, TMED2, SYNGR1, CAV1, TRMT9B, GCSH, GZMM, SPSB4, LCAT, INSYN1, GORASP2, AGPAT4, IFIT1, ARC, DHTKD1, TMEM88, RCC1, CLDN14, DOCK9, DNAAF9, RAB11FIP3, KHDRBS2, CELSR3, RYR2, TMEM204, LRRC32, ADGRG1, ZSCAN18, RARRES2, SLC9A7, RSAD2, EPN3, BCO1, SLC12A8, NTMT1, SEMA4B, CAPN5, PDIA3, FAXDC2, UCK2, DNAJC22, KDELR3, PTGDS, PTK6, WAS, GPR84, NR2F1, MNX1, SKI, GRID2IP, PDE2A, F10, PPFIBP1, LMNB1, MICU3, B3GNT3, ZNF678, TMEM200B, ZNF439, INTU, SIDT1, COL21A1, AACS, RASAL1, ABI2, ANKRD44, ITGA10, EZH2, HAX1, TMEM45B, VSTM4, MAN1C1, DPP3, DLG3, EBF1, B4GALT3, MCM4, TNFRSF21, ABHD14A-ACY1, RHPN2, C1orf115, VAT1, ZNF385B, HJURP, CX3CL1, RAPGEF5, ART4, GJA9, LMO2, SLC44A4, TRPV2, DEPDC1B, CD300LG, PCDHGB7, TGIF2-RAB5IF, AFAP1L1, CD36, ACAP1, RAB5IF, NLRC3, CBX7, CALCOCO1, CLCN6, S1PR5, CD2AP, DHRS13, SOX18, MPC2, INTS6L, GPRIN1, AGR2, ZCCHC24, CDT1, MCTS1, FGF10, AEN, ZNF106, AVPR2, RPS6KA2, PRKCH, CCDC69, PKD1, MRPS12, PPM1H, GFOD1, GIPC3, MAP4K1, PLEKHA6, RAB25, GLB1L2, IL36R, PCDHB11, FZD4, SERPINB9, LRRN3, ODR4, APBB1, RIDA, ETNK1, ADGRL2, HOXA6, REEP6, ANKRD22, MZT2A, RPP40, INO80E, GRIA1, TSPAN8, ZFTA, TIGD2, EPS8, GFUS, MAOB, SLC25A27, TEK, ADAT2, CCNE1, STX1A, NPR1, MTHFS, S100P, PHKG1, MCOLN3, PBLD, HCAR1, FRY, SLC7A6, WNT9A, ZWILCH, TMEM70, CLDN11, MYOZ1, PGCKA1, DLL1, TRPC1, TYMS, CDC25C, ZBTB16, SYNM, RNF5, ADAMDEC1, ZNF468, SPARCL1, GCNT3, PTGIR, FMNL1, LYPD5, DCAF13, COX7A1, ATIC, HMMR, SALL4, TEF, DENND2C, SPDEF, MAP4, PDXDC1, TTK, CREG2, XRCC4, TBC1D17, ACBD3, PRKG1, RASGRP2, NAXE, LRRC4B, TAL1, PIGM, ATPSCKMT, RADIL, SLC19A3, JTB, ASPM, PROM2, GPHRB, CHD1L, PNO1, GIMAP4, RHOD, HDGF, HEYL, PRELP, MGAT5B, PEAK1, CNTLN, KRT8, FAM234B, NOSTRIN, TESC, CACNB2, HOXA5, CACYBP, LDHA, CYP26B1, LPL, UNC5CL, RHBDL2, ZFP69B, PLCL1, SLC67A2, BICD2, MDGA1, AIMP2, HEG1, MYEOV, BMPR2, WNT2B, SEZ6L2, DPYD, MAP7D1, SORD, EPAS1, PLEK2, CACNG4, PLCE1, ALKAL1, FABP4, THSD1, CCDC85A, BZW2, ENTREP1, LTAP1, PABPC1, BTN3A3, ACCS, MAP6, ABCA1, TSPAN7, EMP2, ZEB1, FNDC4, CCN1, RNF112, SLC52A2, ADRB2, RBM34, TFRC, MEIS1, TIE1, CCBE1, DNAJC12, SLC14A1, ERO1A, HLF, SMPDL3B, CA9, ADAMTS8, CKAP4, TMC2, CSRP1, PTRH2, ICAM5, STYK1, TMEM117, RSPO2, MYADM, SPATS2, ARGLU1, RGCC, PRSS16, PHACTR1, CCNB1, TMED3, EXOSC5, FAM156B, CNKSR2, DNHD1, CAPN8, TLCD1, KLRF1, TGM1, ASAH2, PRCD, CC2D2B, TFF1, GGCT, GPR146, TMT1A, TRIP10, TAMALIN, SLC28A3, GPX3, VAMP2, ACE, MRPL3, MUC5B, PHLDB1, CLEC10A, NPNT, TOMM6, LGI3, RSRP1, H3C15, KRT18, TMED9, CHRDL1, MRPL17, SLC35F5, POC1B-GALNT4, GCOM1, CREB3L1, OVCH2, AFF2, PNISR, SGCG, GOLM1, SRPK1, TMEM273, CTSW, NALF2, NKD2, GINS2, SULT1C4, RGS13, SEPHS2, EGFL7, ABI3BP, SPTBN2, MAP4K2, PSMD14, ZNF749, SULT1A2, CLCN4, SCN7A, ATP10A, ENTPD8, PAICS, STON1-GTF2A1L, TOX2, SLC24A4, CD274, HOXA2, ZC3H12B, LFNG, LDB2, TMEM255A, DPT, MAP3K15, TBX3, HOXC4, GALNT16, TOP2A, ARHGAP11A, TMEM79, FOSB, TGFA, TTN, PADI4, TCEAL7, TLR10, ZNF28, COL10A1, PKN3, PMM2, NECTIN4, ARHGEF10, AOC1, ST20-MTHFS, TCEAL2, F8, PIK3R1, LNX1, NAT1, OAZ3, BRIP1, DAP, IGSF10, FAAH2, PCBD1, UBE2C, ARHGEF15, CDH13, FHL1, PFKFB3, TEDC2, ADGRB3, FAM111B, PLPP5, PROC, CENPL, MSI2, CILP2, TEX11, HOOK1, TIMP3, JCAD, TJP1, LRRC8B, WNT7A, SERTM1, PTPRQ, CLEC14A, H4C8, PTH1R, TBX21, PRICKLE2, ARHGAP29, PAK1, PDZRN3, TAF1C, FNBP1, SERPINH1, SDR39U1, ZNRF2, PTPRD, ANO6, ZBTB47, PGS1, RBBP8NL, SLCO3A1, FAM193B, TPD52, LYPD6, RAD54L, ECE2, LAMA4, ZC3H15, ENTPD7, ITIH3, MPDU1, ACKR1, WWC2, RADX, KCNT2, KLHDC1, GAL3ST1, ERICH5, CAVIN2, SYNPO2L, FHL2, H3C14, DDO, TMEM132C, STXBP6, MAPK11, PSAT1, CAPN3, UBE2T, RECK, PALM, RNLS, TMEM178A, PGM5, NKTR, C2CD4A, NPHP3, PKP3, GABARAPL1, MYO1F, RGS11, KLRD1, MRPL13, TMEM144, PAX9, IL23A, ACTL6A, SDF2L1, FRMD5, ZNF366, ADAMTS15, APEX1, DIPK2B, METTL8, ANKRD6, ROBO3, TRHDE, EFCC1, DUOXA1, SGO1, KDF1, CREB3L4, DPP6, PLEKHG6, SH3GL2, LCN2, CALCRL, LAMC3, CCNF, UPK3B, CPB2, ZAP70, SOD3, CCNE2, CD5L, CORO2B, MKRN2OS, NXN, CISD2, COL13A1, GPC3, ARMCX4, ARHGAP45, CLEC1A, CLDN4, SUV39H2, C1orf162, RPE, SGCE, BTNL9, KIF14, SPDYE1, GSKIP, PDXP, WFS1, RALGPS2, XBP1, ABHD11, PHLDA2, SOBP, GLIPR2, OSTC, ST8SIA1, CENPM, TMEM62, S100A16, ID3, TNFSF18, ARAP1, CASQ1, PYCR3, VTN, SHANK3, FAM81A, TNFRSF8, FBLIM1, IL33R, SAP30, UAP1, VASH1, GPRIN2, NEK2, CDC25A, YIPF2, SFTPC, NKAPL, NGEF, CASZ1, EPB41L2, PIERCE2, MSN, GAB3, PIGC, SPN, IYD, NIPSNAP1, LCOR, MGAT2, CCDC188, SPP1, ITPRIP, NOVA2, COL6A6, EFEMP1, EFR3B, E2F7, TMPRSS4, CENPK, GOLGA8R, S100A11, HPS5, ADGRL3, PRSS35, DLC1, TPX2, TMOD2, HYLS1, MMP25, H1-0, CCDC180, PRELID3B, SLC27A2, GLRX2, EPCAM, PDK1, NMUR1, HOXB7, ITM2A, IL7R, PITX1, DENND3, SPATA31H1, WDR17, COPB2, MSS51, BAIAP2L1, RACGAP1, CNIH3, PTHLH, TTPA, CGNL1, GKN2, TANC1, NOTCH1, DES, HID1, MOCOS, KCNN4, BIK, FERMT2, PKHD1L1, PEG10, CD34, CRYAB, BNIP2, STAP2, SAMD9L, CFD, IL11RA, CCNA2, SLC6A4, NXPE3, SLC15A2, MYH7B, CNOT11, SFXN4, SDHC, SPINT2, NAP1L5, CAV2, RFX2, KCNK1, TMEM74B, MARS2, CACHD1, PMCH, UFC1, SRMS, NEIL3, SASH1, RERG, FOXA1, HLX, CAMP, P2RX2, DCHS1, C10orf67, KIF15, MED12L, ZBED2, CKAP2L, JPH4, PALMD, STX2, SLIT3, TXNDC17, AKAP12, DCTPP1, TTBK2, ARRB1, JAM3, DIO2, SORBS1, CCM2L, ZNF423, NDC80, GIMAP8, EDNRB, ANLN, DDX17, DNAJC18, ZDHHC13, IER3, RNF182, ERG, ENG, FANCF, AP1S1, F12, PATL2, SLC15A1, ADGRE1, CD302, PLIN4, PRRG3, SLC25A15, PITPNM2, AURKA, COG2, THBD, REM1, CRISPLD2, ANGPTL1, MUC5AC, RHOJ, HNF4G, CST7, SLC50A1, CSAD, FBXO32, GTSE1, KCNB1, EME2, KANK2, MMACHC, PLK4, EEF2KMT, CLDN5, BTN3A2, MUC15, SLCO1A2, OLFML1, CDO1, C1orf21, RIPOR1, ITLN2, SEC14L2, LHFPL6, NAV3, FRAS1, MMRN1, WDR12, ARHGEF3, EPM2A, ARHGAP20, PDIA6, ALDH2, FAM13C, MAGI3, KIF23, BPHL, MANEAL, WIF1, PAFAH1B3, KIF17, PCDHGA2, ADCY9, TUB, HIF3A, SERINC1, C1orf198, VAV3, GMDS, CENPI, HRCT1, ANGPTL7, LIMD1, RORA, FEZ1, SEMA6D, FOXA3, CX3CR1, MAPK6, FHOD1, SEMA6A, TTLL7, CASP6, OLFML2A, KIFC1, ACACB, NOP16, ADRA1A, BORA, FAM43A, ZHX3, C1GALT1C1, FXYD1, ERVFRD-1, PPP1R14A, ETV4, FEN1, NES, MFAP2, GAS6, TOR3A, STARD13, TCAF2, RGS9BP, BDNF, ZC3H12C, SDR42E1, POU6F1, FUT3, PRKCQ, MRPL24, SPINT1, MYBL2, ARHGEF26, TINCR, UTP25, DPY19L2, ST6GALNAC3, PPCS, GNLY, PHACTR2, TFPI, RSPO1, SIX2, MAP3K12, PIMREG, LRRC36, PDZD11, ABCA8, TNFRSF11B, INAVA, DOK2, FUT6, GPR162, FUNDC1, SCML1, CSPG4, SNORC, GYPE, CYBRD1, SACK1E, PAQR4, CIMAP1C, CEP55, GLDN, ESCO2, PPIB, ARHGEF25, RPLP0, SEMA3G, PDF, LAMB2, VTCN1, ZWINT, SYT11, SHISA3, PTN, ST8SIA6, MAPK13, NPIPB5, ATP1B2, SYDE1, OVCH1, LHX6, ADARB1, PTGFR, NLN, GATA2, CHRM1, ITGA11, STARD10, HEY2, AHNAK, CENPA, ADH1B, FOXF1, SSBP2, PMP22, NIBAN3, GPM6B, CELF2, PEAK3, MKI67, PDPN, GRIK4, TBX2, MS4A14, PCDHGC3, TMEM59L, TRPC6, ACHE, DSP, PDGFB, PROS1, COLEC12, THOC3, LSR, ADGRL4, CASP3, ESPN, WDR19, TAF1A, FYN, SLC39A8, PRPH, MAP3K4, DPYSL2, OIP5, NIM1K, SLC2A5, OLFML3, FGF2, PUS7L, FANCI, DHCR24, HIP1, CHPT1, ADIRF, HELLS, ARHGAP25, ARSL, IRX5, CHMP4C, GNL3, SCG2, ARMCX1, CFLAR, NEK3, TNS2, ADAMTSL4, BLM, KDR, IDE, NKG7, OSR1, CTHRC1, GRTP1, WNT3A, SIK2, FIBIN, GIGYF1, BACE2, GOLGA7B, NIFK, MUSK, MTFP1, EDEM3, EMCN, S100B, SACK1A, SINHCAF, CYRIA, PLSCR4, TGFB2, CST1, ITIH5, MATCAP2, H2BC21, TLL1, MRPL15, PPIL1, LMO7, HKDC1, SLC39A11, CD93, FAM107A, SMAD7, TMEM238, NTAQ1, AUNIP, TMEM132A, PPAT, MCM2, CLDN2, MYH3, PARVB, PEG3, ANKDD1A, MXD4, COL4A4, SESN1, MEX3A, DNTTIP1, SLC12A4, ANKS1A, SRPRB, ARHGAP18, EPHA10, AURKB, SLC7A11, NEK6, DHRSX, LRCOL1, TTLL3, PDZD4, CNPY2, SHROOM4, ADPRH, CMA1, PRR19, ABCG2, HLA-DOA, HHIP, FIRRM, TMEM158, P2RX1, TWF1, IRF1, FMNL3, NME1, MFNG, HK3, MCU, EHD2, ADAM33, HMGCLL1, MMRN2, FAM124B, PODXL, MRPS35, DOK6, COLEC10, LILRA1, MIB2, TMEM47, RNF39, SLC16A12, WWC3, PTPN21, CLSPN, GNRH1, NCAPG, GNG2, PDCD1LG2, UTRN, PRKCE, KLHL41, STAT5B, SRPX, GARRE1, ILF2, CCNL2, CHI3L2, RAD51AP1, FPGT-TNNI3K, LRCH2, NRP1, UBAP1L, PKIB, PREX1, PDE1B, CD300E, SLC25A13, TMEM177, ST6GALNAC6, ECT2, GAPDH, AKAP8L, LARP6, BMPER, DOT1L, PPBP, SYDE2, CAND2, ZNF83, STRBP, DUSP1, SLC52A3, BIN2, TMEM140, TUBB1, IL15, PRDX4, PKNOX2, ASF1B, DLGAP5, XYLB, GPHRA, SPX, SPC24, CCDC167, POLB, SVEP1, CANT1, MATN3, GYPC, MS4A15, ALS2CL, TMEM258, KRT17, TDRKH, RUMY4, HS6ST2, CENPV, SNCA, PPP1R16B, FOXM1, CLDN15, RASSF2, KIF1C, RHOV, GAB2, NPR2, DNAJC3, CHI3L1, LAT, HMCN2, AOC3, TMOD1, GPRASP1, IQSEC1, TTC39A, ABLIM3, PDZK1IP1, AGAP9, TRAF4, HMGA1, PLPP2, EVL, TOX3, SRD5A1, UCHL3, SAPCD2, SYT15, LCTL, SMIM22, COX4I2, TUBA4A, ZNF704, RASL12, NRN1, ERN2, RPL22L1, P4HB, CDH23, ACY1, BOLA2B, PNKD, GPR4, SVIP, TXNDC5, PTS, PGM2L1, KNOP1, MCC, S1PR4, TCN1, FLNA, RAPGEF4, GUCY1A2, SHCBP1, YIPF1, PALM2AKAP2, CCDC9B, CEACAM1, ZYX, PFKP, PLA2G4C, MMP19, CARD16, LIFR, DARS2, SYNPO, TPBG, AQP1, PDCD2L, TSPAN6, CHRM2, BSPRY, UGDH, PGAP1, GPM6A, OTUB2, SYNE1, GRK5, METTL1, HPCAL4, DMPK, PALD1, UBE2S, C19orf33, ZBTB46, SLC39A7, MRAS, OTC, ANGPT1, STIL, EZH1, CLEC12A, QKI, TSPYL2, STAC, BYSL, RAMAC, TSPAN4, ARHGAP44, CNTN6, GGA2, LMCD1, SCD5, MARCKSL1, EHF, SPAG16, LYPD6B, ANKRD29, ADCY4, MOCS1, CDCA2, SKA3, IGFBP6, MUC20, ALDH18A1, ADM2, JAML, DENND5A, SDSL, ABCA3, CNTFR, EXO1, TEKT3, SLC6A16, IFIT3, HASPIN, SAMD5, GLCCI1, COXFA4L3, NUF2, SFTPA1, RNF183, TMEM100, LACTB2, GFRA2, TMCC2, GZMH, EMC6, H2AX, NXPH3, NUP35, NOS1, TECTA, EFNB2, KDM5B, PPP1R3B, PRR11, KCNAB1, ARHGEF17, RBMS3, HACE1, MZF1, SLC27A6, CD74, TNFRSF12A, RANBP3L, PHLDB2, SDF2, GIMAP1, FGF11, GMNN, KIF20A, PRRT2, TIAM1, LYVE1, TLCD3A, PLS1, GJA4, TMTC4, OSBPL11, GJC1, PRICKLE1, UBD, RUNX1T1, NLRP1, PLCB2, ARF4, GNG11, AXIN2, PLCG1, LAMTOR2, NFKBIE, HECA, DENND2A, SOX17, PIK3IP1, S1PR1, P3H4, MAMDC2, NPIPA7, HNF4A, VGLL3, SIGLEC6, PGR, FHL5, PLAC9, PRSS22, JAM2, LTBP3, SDS, IL3RA, WFDC2, SELP, IFFO1, RDX, LRRC8C, NCAPH, RMI2, KCNAB3, ISG20L2, PLA2G4B, GFPT1, SLC30A1, MYO1C, AGA, RABIF, PGF, LRRC75A, B3GNT6, SBSPON, ST6GALNAC5, GINS1, SFTPD
